Source: Rummagene, which extracts columns of genes from supplementary tables. Genes are given as human symbols even where the study used another organism, and not in the table's order.

Genes (5): GGH, RRM2, KYNU, HSD11B1, HYAL4
Column: 41065_2020_Article_141.nxml--DEGs
Caption: 36 drugs for possibly treating psoriasis were compiled and selected (Fig. 6 and Table **5**)  Candidate drugs targeting hub genesCXCR2ISG15OASLIVLCXCL10

Genes (16): RTP4, IVL, CXCL1, CXCR2, CXCL10, S100A9, CXCL9, MX1, CMPK2, OAS1, RSAD2, STAT1, SPRR1B, ISG15, IRF7, OASL
Column: 41065_2020_Article_141.nxml--Proteins
Caption: 36 drugs for possibly treating psoriasis were compiled and selected (Fig. 6 and Table **5**)  Candidate drugs targeting hub genesCXCR2ISG15OASLIVLCXCL10

Genes (5): CXCL10, CXCR2, ISG15, OASL, IVL
Column: 41065_2020_Article_141.nxml--gene
Caption: 36 drugs for possibly treating psoriasis were compiled and selected (Fig. 6 and Table **5**)  Candidate drugs targeting hub genesCXCR2ISG15OASLIVLCXCL10

Genes (125): ALOX12B, CNFN, SPRR1A, CXCL13, CDKN3, TGM3, COMP, TSPAN8, GZMB, RTP4, CCL18, ELOVL3, SLC26A9, CXCL10, TCN1, HSD11B1, S100A2, C5orf46, SERPINB13, IL36RN, RHPN2, CMPK2, S100A12, DCD, LCE3D, DLGAP5, MELK, MMP12, GREM1, SERPINB4, CHI3L2, IRF7, PRSS27, ABCA12, MSMB, FAR2, HPSE, WIF1, APOBEC3B, BTC, IFI27, KLK9, FGFBP1, CXCL9, SCGB1D2, SDR9C7, MX1, IGFL1, GDPD3, CHRNA9, RSAD2, TREX2, CCL27, AGTR1, DNER, SPRR3, GPR15LG, CDC20, PDZK1IP1, S100A8, ADIPOQ, KRT77, PRSS3, OAS1, IL37, PBK, PPP1R1B, PM20D1, SPRR2G, CYSRT1, CLDN8, KRT79, OGN, SPRR1B, S100A9, GJB6, S100A7A, CXCL8, KLK13, CXCL1, CCNB1, LAMP3, SAMD9, CCL20, WFDC12, KLK10, ATP12A, NDC80, CXCR2, SCGB2A1, STAT1, RHCG, GALNT6, ADAMDEC1, TLCD4, RRM2, TGM1, S100A7, KLK6, AKR1B10, PI3, KRT6A, SERPINB3, HYAL4, IL36G, TMEM45B, OASL, IVL, KRT16, TMPRSS11D, LTF, ISG15, LCN2, ARSF, SLC6A14, GGH, ZC3H12A, GDA, PIP, KYNU, GJB2, ZBTB16, THRSP, SCGB2A2, FOS
Column: 41065_2020_141_MOESM1_ESM.xlsx-Sheet1-Genes
Caption: A total of **1**  Additional file 1: Table S1. Differentially expressed genes between normal and lesional groups

Paper: PMC7364515
